Source: Rummagene, which extracts columns of genes from supplementary tables. Genes are given as human symbols even where the study used another organism, and not in the table's order.

Genes (19): PSMD1 RPS13 RPS21 RPS5 RPS20 RPS18 RPS28 RPS27 RPS23 FAU RPS17 HTR1E RPS24 RPS19 RPS29 RPS26 RPS25 RPS16 RPS15
Column: RA-008-C8RA02431F.nxml--Sample

Paper: PMC9084299
